Paper: PMC5001937
Gene lists read by software from the paper's tables and supplementary files (Rummagene). Names were converted to human gene symbols, whatever the organism studied; row order is not kept.

Column: v1.xml-Table_1-Gene
Genes (67): ACOXL, ALPK2, ANAPC1, ANK3, ARHGEF3, ARID2, BAK1, BMPR1B, BUD13, CARMIL1, CHAF1A, CHRNA9, CHST12, CITED2, CMC1, CSF2RB, CYP1A2, DPP4, FAM76B, FCRL3, GFI1, ICA1L, IL6, IP6K3, IQCB1, ITGB3, ITPR3, KASH5, KCNMA1, LBH, LRRC34, MAMSTR, MAP3K14, MYNN, NCF4, NIPSNAP2, NR3C1, OLIG3, PFKFB3, PLCL2, PMEPA1, PRM1, PVR, RELA, RNF213, RPAP2, RRAGD, RREB1, S1PR1, SAE1, SCGN, SGSM2, SLC10A6, SLC15A2, SPMIP7, SPSB1, SYK, TASOR2, TNKS, TRAM1, TSGA10IP, UBASH3B, VWA8, WNT9B, ZFYVE16, ZNF713, ZPLD1

Column: v1.xml-Table_2-Gene
Genes (50): ABCG8, APOE, BDNF, BMPR1B, BUD23, CARMIL1, CITED2, CSF2RB, CSTPP1, CYP1A2, DPH5, EBF1, FGD5, GIMAP2, ICA1L, IL6, JARID2, JUND, KAT5, LIPG, LZTS1, MAGI3, MAMSTR, MPI, MYO1E, NBEAL1, NLRC5, OVOL1, PITPNM2, PREX1, PSMG1, PTTG2, PVR, RELA, SAE1, SH2B3, SLC10A6, SLC9B1, SMARCA4, TASOR2, TNKS, TTC34, TUBD1, UBASH3B, VEGFA, WARS1, WDR12, ZBTB46, ZC3H4, ZNHIT3
